Paper: PMC3493339
Gene lists read by software from the paper's tables and supplementary files (Rummagene). Names were converted to human gene symbols, whatever the organism studied; row order is not kept.

Column: 1750-2187-7-14.nxml--Node_1_Node_2_Combined_score
Caption: confidence (score) higher than 0.7, and no more than 20 interactors were shown. Figure **4**  EGFR scores for the interactors obtained by STRINGPTPN11PTPN1EGFR*PLCG1ERBB2STAT3EGFCBLGRB2*STAT3STAT1EREGSRCUBCPLCG1PTPN6
Genes (17): BTC, EGF, EGFR, EPS15, ERBB2, ERRFI1, GRB2, NCK1, PTPN1, PTPN11, PTPN6, SHC1, SOS1, SRC, STAT1, TGFA, UBC

Column: 1750-2187-7-14.nxml--Node_1_Node_2_Combined_score_1
Genes (13): CBL, EGF, EGFR, ERBB2, EREG, GRB2, NCK1, PLCG1, PTPN11, SOS1, SRC, STAT3, TGFA

Column: 1750-2187-7-14.nxml--Unnamed_3
Genes (14): CBL, EGFR, EPS15, ERBB2, ERRFI1, GRB2, NCK1, PTPN1, PTPN11, PTPN6, SHC1, SOS1, SRC, STAT1

Column: 1750-2187-7-14.nxml--Unnamed_4
Genes (14): CBL, EGF, EGFR, ERBB2, EREG, GRB2, PLCG1, PTPN1, PTPN11, PTPN6, SRC, STAT1, STAT3, UBC
